Source: Rummagene, which extracts columns of genes from supplementary tables. Genes are given as human symbols even where the study used another organism, and not in the table's order.

Genes (5): MUC2, EDN2, WT1, CLEC3B, SV2C
Column: fonc-11-660242.nxml--Gene_symbol

Genes (6): WT1, SV2C, GAPDH, CLEC3B, EDN2, MUC2
Column: Table_3.docx-0-Primer_set
Caption: Click here for additional data file

Paper: PMC8428534
